Source: Rummagene, which extracts columns of genes from supplementary tables. Genes are given as human symbols even where the study used another organism, and not in the table's order.

Genes (11): CDH3, LAX1, CPNE7, CRABP2, PAPPA2, MYOF, PDGFD, PRTFDC1, NMNAT2, P4HA3, SACK1D
Column: pharmaceuticals-18-01304.nxml-Table_2-Unnamed_0

Paper: PMC12472719
